Source: Rummagene, which extracts columns of genes from supplementary tables. Genes are given as human symbols even where the study used another organism, and not in the table's order.

Genes (12): ASPHD2 AVEN CDC50B CRYAB GPRIN3 INHBA KLF4 LRG1 NPFFR2 PRKACB SLAIN2 SNAI2
Column: ADHM-13-2302907-s001.pdf-0-Top_DEG_in_EC_AoC

Genes (7): CAMK1G HHEX LYZ PCDHB7 PTPRR RCC2 SHE
Column: ADHM-13-2302907-s001.pdf-1-Top_DEG_in_SMC_AoC

Genes (10): ASPHD2 AVEN GPRIN3 INHBA KLF4 LRG1 NPFFR2 PRKACB SLAIN2 SNAI2
Column: ADHM-13-2302907-s001.pdf-4-CRYAB

Genes (7): CAMK1G HHEX LRFN5 LYZ PCDHB7 RCC2 SHE
Column: ADHM-13-2302907-s001.pdf-4-PTPRR

Paper: PMC11468405
